Gene lists read by software from the paper's tables and supplementary files (Rummagene). Names were converted to human gene symbols, whatever the organism studied; row order is not kept.

Genes (1873): HNRNPD, TMLHE, TXNDC17, RAP1GDS1, ACOT7, LUZP1, SERPINB9, DDB1, AHNAK2, BPNT1, RBM25, GAD2, NDUFB6, DCTN2, NAP1L1, ARL15, NAP1L5, SNX2, DNPEP, FHL1, NT5DC3, PSMA5, RSU1, SLC25A3, NDUFC2, PIP4K2B, TOM1L2, S100A16, BPHL, C2CD5, KCTD16, CALR, NSF, PSMC3, LARS1, PRKDC, GNB2, OPCML, TPM1, PSAT1, ESYT2, PHPT1, MTDH, CD200, PSPC1, CNDP2, FMNL2, STMN3, MACROD1, RACK1, FLOT1, CDC42, ACTR1A, AGT, SF3B2, PAICS, RO60, AARS1, YWHAH, ROCK2, AP3B2, PIP4K2A, HNRNPU, PSME1, SLK, KCTD12, ABRACL, U2AF2, HMGB2, TCOF1, EIF3I, AP1G1, SPTA1, FABP7, PRDX2, USP14, CPSF6, RAB5B, ANK2, CD99L2, FMN2, VAT1, NCAN, OMG, AAK1, LANCL2, COL6A1, SLC8A2, CDK5, HSD17B4, CRYM, PCP4L1, MDH2, TNR, WASF3, HMGCL, QKI, CHMP4A, PPM1B, SNX5, YWHAB, PABPC4, SERPINF1, DIP2C, ABI1, HINT1, PSMD1, PDXK, REEP2, PTPRD, ARPC3, GNAI1, NDUFAF4, BZW1, PRKRA, LYPLA2, GLS, PIN1, C3, IQSEC1, TCEAL5, NUMBL, PRDX1, PURA, ILF3, SCG2, CACNA2D2, CAPZB, AP3M2, TCEAL3, COPS2, WNK1, CAMK2B, MESD, C4B, CASKIN1, KLC2, PVALB, FECH, NDUFA8, ATP1A1, DDAH1, SNAP91, GPS1, EIF2S1, MYDGF, SERPINC1, PNPO, BIN1, THUMPD1, TUBB2A, SEC24C, CYFIP2, LMNB1, GNAI2, AKR1C3, EWSR1, STIP1, HAGH, NENF, SGIP1, ASAH1, TGM2, FN3KRP, CPE, COX6B1, UBE2N, PSMD2, DPYSL3, HOMER1, TPM2, SERPINA1, PSMB3, CUL1, LIN7C, ATP6V1G1, VPS29, F13A1, UBXN4, ARL6IP5, GDA, SNTA1, RAB5A, SORBS1, ZFYVE21, FN3K, UGGT1, HADHB, TALDO1, MPI, PTGDS, DCLK1, NDUFS1, GNG5, OGDH, PGM2L1, BSG, HNMT, NPLOC4, ACADM, ETFDH, WNK2, SMAP2, TUBA8, PPIF, PFN2, CIAPIN1, HBD, PSMA1, LZIC, MVD, DYNC1I2, DCUN1D1, MAPK8IP3, WDR37, HSP90AA1, SLC12A5, TPMT, GC, ZRANB2, AHSG, SCRN1, EFTUD2, ADAM22, CDC37, FAM162A, TBC1D24, CAMSAP2, AKR1B1, LY6H, USP15, CORO1C, SUMO1, MYO18A, NEGR1, SCAMP5, GLG1, PPP2R5C, CAP2, DNM3, MYH10, GDAP1, HNRNPM, GNPDA1, NUDCD3, PGM2, GLIPR2, CFB, GFUS, AGRN, FERMT2, EPS15L1, PARK7, FSCN1, DNAJC6, VCL, PGM3, SCLY, COPS5, SYNPO, PPM1H, HSPD1, RPL27, AP3D1, ERH, GSN, BCKDHB, TNPO1, RIDA, SLC25A5, UBE2L3, ENAH, SORBS2, SSB, PPP1R14A, APEH, CTSB, PDHB, CLPP, SLC32A1, TANGO2, RPL10A, PRDX6, CALB1, GRB2, DNM1L, ETFB, MAP2, GMPS, DBNL, LGALS1, CBS, GATM, ATP5F1E, RCN2, EEF2, TF, PCCA, PPP1CB, GPX4, MTAP, IDH3B, PIP4K2C, TP53BP1, SLC1A3, IARS2, GPD1, GLRX3, ADISSP, PRDX3, LYPLA1, HNRNPA2B1, RPS17, CTBP1, SCN2A, RPS11, IPO5, ARF5, SLC25A11, UQCRB, PAK2, ARF3, CARHSP1, GLTP, TXN, CCDC124, TXNRD1, HARS1, SRCIN1, KRT2, CRKL, EDF1, LAMTOR3, DNM2, AKAP12, GAPDH, CARS1, GSTO1, ATP5F1B, TCEAL6, STX7, NPC2, CAVIN2, A2M, CST3, GSTM2, NUTF2, CAVIN1, PLXNA1, PRPSAP2, CAPZA2, MTFR1L, YWHAZ, BTF3, NAPA, TPI1, FAH, BCAS1, EIF2S2, WDR44, PTK2B, EIF3D, CD81, TIMM10, OLFM1, MAP4, YWHAG, SCG3, HDGF, UBA1, BLVRB, UBE2H, TST, RBBP4, BRK1, FIS1, COX4I1, DYNLRB1, NAXD, APOE, AKR1A1, BTBD8, ANXA7, PFDN2, RPS12, NQO2, AK3, PACS1, PITRM1, GPRIN1, NAA15, TMOD1, TAGLN2, GGH, CRYL1, ACO1, RTN4, ACIN1, ITSN1, CSRP1, PCP4, RABGAP1L, TERF2IP, SERPINI1, CBX3, PPIL1, SNX4, B2M, NDUFA3, ACAT1, TTC1, TPM4, HIBADH, UQCRC1, DIP2B, GCSH, EIF4G3, CLTA, TUBB, EIF3L, ACAA2, CNP, TIPRL, ARCN1, EEF1D, ATP1B2, SNRPD2, LMNA, RALB, CPLX3, TUBB4A, NAXE, PLIN3, MAPK3, NIT2, SNCA, YARS1, PLP1, NT5DC1, ATP5ME, RAB1B, ANXA11, RAD23B, RAB8B, MAP2K4, ATP6V1C1, DNM1, EIF4G2, IDH3A, RTRAF, FAM169A, NRN1, HABP4, ACADSB, STX6, IST1, NDUFS3, NCAM2, DDX6, NAA10, MTSS2, EIF4E, DLG3, SLC25A4, PRMT5, SARNP, GART, PSMC5, JAM2, STXBP5, MATR3, PCMT1, TPD52, HPCAL4, ELOB, BAIAP2, SF1, MAOB, NIT1, PTPRZ1, NDUFB10, LYPLAL1, ASAP1, GPHN, OGA, PUDP, GSTM3, RPS7, DGUOK, CEP41, AIF1, CISD1, PSME2, KARS1, CNPY3, UBE2O, PSMB7, ILF2, NAPB, PIR, VIM, ACTN1, FKBP3, RBX1, NDUFV2, EIF3J, SV2A, SGTA, PDIA3, NDRG4, RAB14, FTO, HSP90B1, GFM1, RANBP1, GPI, EPN2, PSMC1, EIF4H, TOM1, CTTN, PSIP1, COXFA4, LANCL1, SRSF1, GRHPR, MACF1, HCFC1, SH3BGRL3, FKBP4, MCCC2, SPART, UBXN1, EFHD2, RAB11B, PRPF19, COA7, CMC4, H1-0, DCXR, MAPK1, PBXIP1, FUNDC2, HOOK3, SEC31A, PRKCB, LRP1, NRXN3, BTF3L4, PTK2, S100A6, CMPK1, CRYAB, VPS35, UPF1, LARP1, PLPBP, VDAC1, VBP1, RPS19, TFAM, TBC1D13, GUCY1B1, SNRNP70, RAB11FIP5, GNB5, TUBB3, ATG7, IGSF8, SAR1A, S100A1, CCT6A, ALDH1L1, GOLGA3, ERLIN2, CPLX2, PTGES2, ALAD, RAB10, GGPS1, PCBP1, NDUFA7, ABRAXAS2, PFKP, GCLC, NT5E, VAPB, DYNC1LI2, CNRIP1, SWAP70, TAGLN3, PPP2CB, ARFGAP1, NECTIN1, DHRS7, HYCC2, EIF4B, OGDHL, KNG1, MTCL3, GSR, TUBB4B, SAE1, CNBP, KIF5C, BOLA3, COPS7A, SNX1, SPTAN1, BLVRA, PSMA2, ATXN2, RPN1, FLNA, SPTBN1, PAM, PSMB1, SNAP25, DPP6, PNP, FLNB, CAPRIN1, RAB3A, DPP3, HPCAL1, ACADS, PYM1, SORD, PDE1A, DMTN, RAB6A, BPGM, TAF15, RPL5, NUCKS1, PRRT2, PSMD4, AGL, FHIT, AFG3L2, OTUB1, CARMIL2, ANXA3, GPD1L, FGG, OXR1, SHTN1, BCAP31, SDHB, IDH1, GLO1, CHMP6, PHYHIPL, XPNPEP1, ATL3, ERI3, TPRG1L, LRPPRC, GSPT1, ATP6V0A1, DDX17, PFDN6, BCKDHA, FUBP1, TOLLIP, PFN1, ACOT9, NRBP1, SLC9A1, STUB1, PREPL, PDE2A, ECH1, ACAT2, ARL3, RAN, KHSRP, ETFA, PPP1R9A, TARS1, PFKM, RANBP3, RPS20, STMN2, CPPED1, EEF1G, CNTN2, AHNAK, ENPP6, GPD2, RBP1, CACNA2D3, PAFAH1B2, MYH9, CPNE4, NDUFS2, RCN1, CFL1, CA1, RPL12, NT5C2, ALB, AHCY, OPA1, ATP5PO, NRAS, EPS15, SLC4A10, SLC25A6, LMO7, CAMK4, SYAP1, ADAM10, PRKAR1A, RTN3, GANAB, CUL2, FDXR, PLCB1, HSPB1, DNAJC7, ATP2B1, PLCG1, PDCD5, ABCE1, HOPX, MRPL12, TCP1, STMN1, SGTB, CAMK1D, NCOA7, NFU1, FKBP5, DDAH2, ARFIP2, IDI1, ME3, PADI2, DNAJB4, ANP32A, EPB41L1, PPP1R11, RAPGEF2, WARS1, ACYP2, CLASP2, ALDOC, PCCB, ATP1A2, EIF5, PPME1, SUOX, VGF, DYNLL2, MECP2, COL6A3, AP2A1, FSD1, PRKAR2A, SAFB, QDPR, ANXA6, HGS, KRT9, PSD3, NPM1, HSPA4L, DNAJB1, SYNRG, CAMK2A, PMPCB, RMDN3, MACROD2, COPS3, DHX9, NCS1, FDPS, RAP1GAP, PYGM, PTMA, CCT5, RHOA, MEGF10, ISOC2, UQCRC2, HBB, ARHGAP1, MACROH2A1, COX5B, ECI2, TTR, ACTR2, RAC1, CSNK2A2, EIF1B, LSM4, TIMCC, RAB4B, FAM114A2, DNAJA2, RARS1, PITPNA, LIMCH1, AHCYL1, STK24, AMPD2, ZNF207, TPM3, PPID, ENO2, SMS, PPIB, PLCD1, DAG1, ACTR1B, RAB18, DNAJC5, NACA, CUL3, SF3B1, TUBA1A, CNTNAP2, SYT1, ACTR3, SYNGAP1, MAT2A, BKGD, AHSA1, UBE2I, PKM, GNB1, CLASP1, CORO2B, LYRM4, TLN1, DBT, MAGED2, ENOPH1, ESYT1, ADAM23, PEPD, NDUFB9, EPB41L2, LDHB, HEBP2, PHB2, PQBP1, GYG1, DCTN5, HEXB, COPS4, ADO, SRP72, RUVBL1, CSRP2, CCAR2, PTGES3, ACTG1, BAG3, NRCAM, GFAP, SLC8A1, DDX39B, DYNC1H1, RAP2B, NPTX1, SH3BGRL2, MCTS1, FBXL16, UBE2V2, AMER2, HAPLN1, CCT8, UFD1, BANF1, LAP3, FLOT2, CRABP1, CEP170, PCNP, MAP1B, ITGB1, LTA4H, ACTN4, SRP9, CA4, COX17, TBCA, APOA1, CACYBP, COX6C, PGAM2, FKBP2, AK2, ERMN, FH, MTCH2, APEX1, GSK3A, EXOC1, FARSB, DBN1, CHCHD3, GMPR2, DBI, ANK3, SRM, ATXN2L, TWF1, ATP5PB, TMT1A, HSPA9, SNPH, S100B, PRDX5, GNAS, ERO1A, CORO1B, TWF2, LRRFIP1, AP1M1, STIM1, CCT2, PSMA7, H2AX, TMOD2, THEMIS, PUF60, RPS21, ACOT13, MAPK9, HADHA, DLG4, PDIA4, AMPH, CTH, GLUD1, ATP6V1B2, ELAVL2, PYGB, PPP5C, LZTFL1, PRAF2, DNAJA4, RPL11, NDRG1, HNRNPK, RAB6B, SUMO3, MYH11, LSM14A, RPS25, USP8, PALM, PON2, VDAC3, ADH5, CPLX1, CYCS, AP2M1, ZFR, CNTN1, RPL27A, NTM, ABI2, COX7A2L, TRAP1, SLC4A4, AQP4, KRT1, CLIC1, ACLY, NDRG3, APOD, SNCB, APLP1, VCAN, AP2S1, GDI2, AK1, PSMC6, TRIM28, GCDH, DLG2, ECHS1, CDH2, AKAP5, NUDC, CPNE6, OPTN, STAM2, ATP2B3, MSN, SH3GL1, ACADVL, PEX5L, F3, ACBD7, MTHFD1, NCK2, COPE, SIRT2, MMUT, CLTC, KIF1A, ABLIM2, FASN, HSPA5, PCYOX1, SH3BGRL, NDUFB11, HSPA2, HMGN5, PPP1CA, ACP1, ABLIM1, CFL2, PPP1R7, NDUFV1, MYEF2, H1-3, MCRIP1, TPD52L2, KIF4A, CAP1, ALCAM, SUGT1, ACTR10, ASPH, ATP5F1C, OAT, CAPN1, CCT4, ATP6V1H, DPYSL5, HDHD2, PGK1, ATP5MG, HNRNPC, RPS27A, UBFD1, HEBP1, HP1BP3, EPB41L3, SUCLG1, GDI1, ALDH2, NCDN, FAM120A, NUCB1, PPP3CB, CD9, ATP2B2, PPP6C, DTD1, ATP2B4, CLIP1, ANXA5, ATIC, PCDH9, FKBP15, KPNB1, CAB39L, ACAA1, OSBPL1A, LRRC59, GJA1, ADSS2, SETD7, UBAP2L, VTA1, SRP19, SLC25A22, CMC1, G3BP2, AKT3, GABARAPL2, FARSA, OSTF1, STXBP5L, RPL18A, CFH, CADM3, ACYP1, JPT1, SERPINA3, CHGB, HRAS, LSM2, SFPQ, PSMA6, PRKCSH, RABGAP1, MYL6B, PACSIN1, SMAP1, KHDRBS1, TUBA4A, NDUFA2, CLSTN1, LETM1, VPS26A, ARRB1, TFG, PAG1, DPYSL4, DST, UBE2K, INA, RIMS1, VAC14, SPTB, DLST, ATP1B1, ZYX, EHD1, ATP1A3, WASF1, INPP1, CTNNB1, DSTN, PPP1R21, PAIP1, TPD52L1, PPT1, MYO5A, ADAR, NSFL1C, AIMP1, MYLK, NDUFS5, CACNA2D1, TXNDC12, CANX, ADAP1, NUCLEOLIN, CYB5R3, CAMK2D, RPL13, LCP1, PARP1, UFC1, PDHX, NEFM, CLTB, PSMD7, ME2, RAP1GAP2, LGI1, GNAQ, SPP1, RPL7A, DIABLO, STX1B, NUDT21, ALDH1A1, DNAJA1, NECAB1, EPDR1, COPS6, VAT1L, CNN3, DENR, CKAP5, ANXA1, MAP7D1, RBBP9, FGA, NIPSNAP1, BSN, SETD3, HNRNPA3, SPECC1, SDHAF4, FTH1, FABP3, ACSS1, PLXNA4, AUH, CALB2, MT3, SLC1A2, SH3KBP1, ATP8A1, KRAS, L1CAM, MAPK10, CAPZA1, PFDN1, SLC6A11, DARS1, SVIP, SRP14, MADD, TMSB4X, ASL, CTSD, ACOX1, PAK1, PSMD3, CLIC4, DCPH1, NECAB2, USO1, GGCT, EIF4G1, CAPN2, NIF3L1, AGAP3, RAB3C, MAPRE1, RAD23A, PDK2, HDGFL2, GDAP1L1, ATP6V1A, SF3A1, GNA13, CPNE3, ADK, MAP7D2, ZC2HC1A, P4HB, TLN2, TCERG1, SCAMP1, CETN2, ARPC2, SELENBP1, PSMC2, GOT2, ENPP4, IRGQ, RPS5, DNAJC8, PEBP1, HSDL2, DYNLL1, LRPAP1, NCAM1, RTCB, SNX6, RALBP1, ARHGDIA, MAPRE2, PDAP1, TKT, KATNB1, CUL4B, SYNCRIP, SUCLG2, VSNL1, SLC2A3, ATP5MK, PSMC4, SLC17A7, PGM1, USP5, ANP32B, GABARAPL1, SH3GL3, MGLL, ALDH7A1, TIMM9, CAPG, CSDE1, CAMKV, SND1, TUBA1B, APP, TGOLN2, PDHA1, PACSIN2, FAHD1, HMGN1, IARS1, PHGDH, NFS1, ATL1, PPM1E, KYAT1, NELL2, CS, MAP2K2, RABL6, CBX1, RMDN1, EIF3H, CSTB, SRSF2, ARPC1A, LRRFIP2, PPA1, GSS, HINT2, PTPN23, CCDC91, SYN2, STRN, DLD, MDH1, GPR158, KIF21A, EIF3A, TRIM2, PCSK1, HYOU1, NMT1, EPN1, TTN, RPLP1, NUDT3, COTL1, SYT7, HIBCH, SMARCC2, NCKAP1, TPPP3, PSMD6, NARS1, ANKS1B, EPRS1, RNMT, CTNNA2, NHERF1, LDHA, ENSA, ASS1, WIPF3, BROX, PPM1A, VCP, LSAMP, PPFIA3, CMAS, ATP6V0D1, CP, USP7, ECHDC1, PCDH1, RPL6, AGFG1, RPS3A, GPX1, NUMA1, THTPA, OXCT1, MAGI1, VAPA, PPP3R1, SKP1, SUB1, PSMD11, LIMS1, GNPDA2, GLOD4, CHORDC1, RPS3, LASP1, BDH2, NCEH1, FGB, ABHD14B, SYN1, CALU, SYNJ1, ATP5PF, UQCRQ, AP2B1, HNRNPAB, HDDC3, CZIB, DCLK2, OLA1, SNX12, ASRGL1, RHOG, NNT, RUFY3, PTPN11, SERBP1, PDE1B, DPP10, CSE1L, AKR7A2, GPM6A, RRBP1, THRAP3, SRI, PTGR1, TPPP, MARCKSL1, ATP5IF1, TAGLN, SH3GLB2, VDAC2, CHL1, CRYZ, GSTM1, STX1A, OCRL, SCRN3, SOD2, AHCYL2, PPP2R1A, SULT4A1, ALDH9A1, REPS1, PPM1G, H2AZ1, FARP1, NAPG, THNSL1, PDCD6IP, PITPNB, PPP3CA, GNA11, NOVA2, RDX, PSMA3, APPL1, MINK1, WASL, PGD, SYN3, ACAD9, MAT2B, PLS3, RAB35, DMXL2, CKB, CRIP2, ENO1, HPRT1, UBE2Z, COA6, PDLIM5, NEFL, ESD, NDUFB5, CELF2, VPS26B, CAND1, S100A13, ACSS3, CAT, CHMP2A, GGA1, MAP1S, GLUL, IQGAP1, ACTN2, TOMM70, MYL6, WDR47, SFXN1, RANGAP1, SPR, CCT3, LPP, ISCU, ARPC5, SEC13, IDH3G, TXNDC5, PRKAR2B, TUBB8, SF3B3, CMBL, VARS1, CLIP2, GRIPAP1, RGS6, TSC22D1, HSPA12A, ADD3, GRPEL1, PTGR2, GPC1, HSPA4, KTN1, INPP5A, PSMD8, TIMM44, SYP, AIFM1, VWF, FABP5, EHD3, ATP2A2, KPNA4, SPARCL1, MAP1A, THOP1, CAPNS1, NAGK, PSMA4, PPAT, PFDN4, PICALM, WDR1, ATP6V1D, LAMC1, ARPP19, HSP90AB1, TBCB, SYNE1, EEA1, HNRNPDL, GAP43, RHOB, NHLRC2, PTMS, PHB1, HNRNPR, REEP5, UBE2M, HNRNPL, CDC50A, LGALS3BP, LMNB2, MTURN, PEA15, MARCKS, HSPH1, G6PD, CAB39, ERC2, NUFIP2, TBCE, PSAP, BABAM2, TPP2, ELAVL1, ATP5PD, KRT10, EZR, GFER, SRGAP3, NOVA1, ADGRL1, STK39, DNAJB2, HMOX2, RAB21, YWHAQ, PFKL, PDK3, DLG1, NADK2, KPNA3, DCTN3, SIRPA, NLN, TNIK, EIF3B, HSPA8, UBA3, CALD1, SOD1, PITHD1, UCHL1, BLMH, MRAS, HADH, HBS1L, AFDN, CLU, XPO7, IDH2, CCT7, SLC44A2, RGN, ELOC, PA2G4, RAP1A, BCLAF1, PPA2, PTBP2, CTNND2, PLCL1, SRPK2, GNAO1, EHD2, RABEP1, DCTN4, NUDCD2, IAH1, XRCC5, SRSF5, HPCA, PPIA, CHCHD4, PRRC2C, SNX3, RTN1, ERP44, PPIH, CADPS, NDUFB3, KIAA0513, PPP1R9B, NFASC, PRCP, CRACDL, CBX5, CA2, SEC14L2, NPEPPS, MTPN, AP3S1, UGP2, HCLS1, SNRPC, PHYHIP, GAS7, NDUFS4, OXSR1, UBA6, ASTN1, PCYT2, SNCG, CAST, MAP2K1, RALA, CADM1, SRRT, RPH3A, RIMS3, PRXL2A, HSPE1, SLC25A12, SRP54, EEF1B2, RPS2, ORM1, MBP, ARHGAP26, STX12, GSTK1, FBXO2, EIF4A2, ALDH5A1, TPR, CD47, ALDH4A1, CADM2, MECR, FAIM2, CORO1A, ACAD8, SSBP1, PAK3, FUS, RECQL, SCP2, ATOX1, RPSA, GGA3, SRP68, KIF2A, PGAM1, ABHD10, UBE2R2, PFDN5, SV2B, PGP, PGRMC1, PDIA6, HDGFL3, BCAP29, PFKFB2, TMPO, KCNAB2, PRKCA, SUCLA2, FBLN1, CRYZL1, TPT1, ARPC5L, RPL24, SRSF4, LRRC47, CHGA, PMP2, HUWE1, MAPRE3, SDHA, PIP5K1C, ME1, ACO2, CEND1, CBR4, TTC9C, EXOC2, STXBP1, CIRBP, CCDC6, EIF3G, RPL23A, SAP18, CHMP4B, GPM6B, HSD17B10, BASP1, PPP2R5E, CDH13, ASPSCR1, NAP1L4, HMGCS1, TIMM13, TXNL1, PSMD9, H2AC21, GATD3, CDV3, NDUFS6, ATAD3A, EEF1A2, ACTR3B, NEFH, NEB, KIAA1671, MT1E, LHPP, ATP5F1A, PPP2R2A, HNRNPA0, PLEC, PFAS, NECAP1, MVP, YWHAE, SF3A3, CYRIB, CDKN1B, FNBP1, IMMT, SERPINB6, MIX23, KLC1, MAP1LC3A, PBDC1, SRSF3, RAB7A, NAMPT, RPS28, SPTBN2, DYNC1I1, RPLP2, SCCPDH, FSD1L, ARHGDIB, MIF, KYAT3, ALDH6A1, DDX1, IGBP1, AP1B1, DUT, IMPA1, PREP, MYO6, TXN2, APMAP, API5, CHMP5, TNC, PTBP1, NCALD, SPAG9, CAMK2G, WDR17, COPB2, SBDS, HSPA13, CYRIA, MPP1, GUCY1A1, CRMP1, GOT1, CREG1, XRCC6, RAB1A, IPO7, PCLO, GRK2, LRRC57, MTRES1, RAB8A, WDR7, NIPSNAP2, ALDOA, ABAT, RNH1, DYNC1LI1, CIT, PSMD13, PCBP2, PRPS1, HK1, PSMD12, RHOC, MEGF9, CBR1, METAP2, C1QBP, TSLIG3B, PDCD6, MAP6, NONO, KGD4, LAMP1, RAB2A, TSN, NDUFA10, PPP2R5D, STAM, NDUFA5, SERPINB1, MAPT, SLC3A2, CRAT, NDRG2, HNRNPH1, GNG2, WBP2, SEC22B, CLINT1, EIF5B, SH3GL2, ADD1, FAM3C, AP2A2, HBA1, ERP29, CD59, LSM12, PAFAH1B1, NDEL1, NAE1, C1orf198, UFM1, RGS7, PPP1R12A, ADD2, GNG3, NRGN, EPHX1, NANS, DLAT, H4C1, OSBP, STRAP, CUL5, PLPP3, SORT1, WDR48, TIAM2, HINT3, IVD, KIF5B, MANF, DECR1, TACC1, GMFB, RPL30, BDH1, GIT1, RAB5C, GSTP1, GET3
Column: Table2.XLSX-1989_quantified_proteins-Unnamed_1; Table6.XLSX-Right_Left_H_Controls-Supplementary_data_set_5_Correlation_for_protein_level_between_right_and_left_hemispheres_in_dorsolateral_prefrontal_cortex_in_control_subjects_FDR_0_1
Caption: Click here for additional data file

Genes (38): LIN7C, GPI, TRIM2, NEFL, ALDH4A1, DCTN5, ACTR1A, ACLY, RAN, RAB5C, SCLY, PFKM, RAB6B, HAPLN1, ARF3, HNRNPR, ACOT7, GLG1, EIF2S1, RACK1, SF3B1, AP2S1, SPECC1, AP2M1, CYFIP2, NEFM, PLCG1, RAB7A, ATG7, ILF3, USP14, TXNRD1, LMNB1, TUBB3, SYNJ1, BLVRA, TIMM10, DCPH1
Column: Table4.XLSX-pH_DLPFC_SZ_Control-Supplementary_data_set_3_Correlation_for_protein_level_vs_pH_dorsolateral_prefrontal_cortex_in_schizophrenia_subjects_and_unaffected_subjects_FDR_0_1; Table5.XLSX-PMD_DLPFC_SZ_Control-Supplementary_data_set_4_Correlation_for_protein_level_vs_PMD_in_dorsolateral_prefrontal_cortex_in_schizophrenia_subjects_and_unaffected_subjects_FDR_0_1; Table3.XLSX-1989_quantified_proteins-Unnamed_1
Caption: Click here for additional data file

Paper: PMC10076656
